Source: Rummagene, which extracts columns of genes from supplementary tables. Genes are given as human symbols even where the study used another organism, and not in the table's order.

Genes (161): ESRRA, GYPB, NCF1, CFH, FCGR3A, LEFTY2, TMEM231, OCLN, PRDM9, CCL3L1, KIR3DL1, DND1, RALGAPA1, NOTCH2, PLA2G10, SPATA31C1, TLR6, LPA, TUBB2B, GYPE, PROS1, TNXB, SDHC, VWF, GSTM1, SIGLEC14, DIS3L2, CES1, KRT86, CHEK2, KMT2C, HYDIN, GBA1, NAIP, CYP11B2, CFHR4, RHPN2, UNC93B1, GTF2I, CLCNKB, CCL4L1, OR51A2, TLR1, FLG, TRPA1, PKD1, FAM120A, CHRNA7, SMN2, SMG1, AKR1C2, PLEKHM1, MYH6, PHC1, HBA1, HP, KRT6B, CFC1B, TBX20, SMN1, PIK3CA, CYP2F1, WDR72, HBG1, CLCNKA, HBG2, ACAN, SFTPA2, TTN, PDPK1, GYPA, ABCC6, CYP2A6, C4A, SRGAP2, FCGR2B, SUZ12, PGAM1, FOXD4, KRT6C, SFTPA1, STAT5B, CD177, SPATA31F1, ZNF419, RPS17, FCGR1A, GFRA2, CORO1A, RANBP2, HS6ST1, DUOX2, GON4L, GRM5, FANCD2, DUX4, CYP4A22, CSH1, MYH7, KRT6A, KIR2DL3, CYP21A2, FOXO3, SAA1, ADAMTSL2, KIR2DL1, MUC5B, CFHR1, NOS2, TRIOBP, CFC1, PLG, FUT3, CR1, TUBA1A, PPIP5K1, CFHR3, BCR, CATSPER2, MST1, UGT2B17, ZNF592, MRC1, COX10, CISD2, RHCE, KRT81, OR4F5, DPY19L2, HBA2, ROCK1, SDHA, OTOA, DDX11, CRYBB2, FCGR3B, ALG1, NEB, GTF2IRD2, OR2T5, FLNC, UGT1A5, FCGR2A, PMS2, CYP11B1, CEL, PCDHB4, SULT1A1, C4B, WHR1, ACSM2B, SPTLC1, KRT17, UGT2B15, RHD, CYP2D6, PRB1, IFT122, STRC, ANKRD11, ANAPC1
Column: mmc4.xlsx-GRCh37-Gene
Caption: coverage (Figure 3). We detail the inclusion of each difficult-to-map, medically relevant gene in **Table S6**  Table S6. Included bases of each difficult-to-map, medically relevant gene in v.3.3.2 versus v.4.2.1 for GRCh37 and GRCh38, related to Figure 4

Genes (158): CEL, FANCD2, STRC, TRIOBP, SULT1A1, CRYBB2, RHCE, CYP2A6, SPATA31F1, DIS3L2, GSTM1, GYPB, LEFTY2, DUOX2, FCGR2A, IFT122, FCGR1A, NOS2, CSH1, DUX4, ANKRD11, SDHC, TUBB2B, SUZ12, HBG2, WHR1, TLR6, OR4F5, SPATA31C1, CYP2D6, NCF1, COX10, CFHR4, KIR3DL1, WDR72, FCGR3B, HBA2, CLCNKA, ACSM2B, AKR1C2, KMT2C, KRT81, NOTCH2, CES1, PRB1, FAM120A, SMN1, PLG, KRT17, SFTPA2, SMN2, PRDM9, GBA1, UGT2B15, FUT3, MRC1, ESRRA, CYP2F1, PDPK1, TLR1, OR2T5, RHD, MUC5B, SFTPA1, RANBP2, DDX11, ADAMTSL2, DPY19L2, CFC1B, SRGAP2, DND1, TBX20, UGT1A5, VWF, CLCNKB, ABCC6, GRM5, NEB, CATSPER2, TRPA1, CD177, GTF2I, SIGLEC14, CYP11B2, HBG1, KIR2DL1, GYPA, FOXO3, ALG1, FLG, SAA1, PCDHB4, MST1, PLEKHM1, CFHR1, CISD2, TTN, FCGR3A, GFRA2, ROCK1, PLA2G10, HYDIN, PMS2, CHRNA7, CR1, HBA1, PROS1, SMG1, C4A, CFC1, CYP11B1, PPIP5K1, CYP4A22, TNXB, RALGAPA1, GYPE, TUBA1A, ANAPC1, CFH, BCR, PKD1, PIK3CA, OR51A2, TMEM231, FLNC, PGAM1, CFHR3, ZNF592, RHPN2, CYP21A2, FCGR2B, RPS17, CHEK2, ZNF419, HS6ST1, SPTLC1, ACAN, OTOA, NAIP, CORO1A, PHC1, UNC93B1, C4B, GON4L, KRT6C, UGT2B17, MYH6, KIR2DL3, MYH7, KRT6A, KRT6B, LPA, GTF2IRD2, FOXD4, STAT5B, OCLN, HP, SDHA
Column: mmc4.xlsx-GRCh38-Gene

Paper: PMC9706577
